Source: Rummagene, which extracts columns of genes from supplementary tables. Genes are given as human symbols even where the study used another organism, and not in the table's order.

Genes (999): PVR, MAB21L3, C4orf51, DPP4, BLNK, UTP14C, CD2AP, TSPAN16, IRS4, SACK1F, SH3D19, CDH26, SCUBE2, PCP4, HNF1A, NINL, SMG9, ANKDD1B, PAX1, PTAFR, EIF2A, POTEE, RBM39, MKRN2, PRAMEF1, FOXD2, FCRL2, HOXA7, RAB11FIP1, SNRNP48, FBXO48, DNAJB13, MPHOSPH10, SIX5, RTCB, MARF1, CAPN6, CRLS1, LHFPL7, PCDHB12, ARHGAP32, ABCB11, NBPF4, ZRANB2, ANO2, DDX4, TLR4, PPP2R1B, LCE5A, CD46, MAPRE2, L1TD1, SVOPL, UBAP1, FUT4, PTGDR, TFB2M, TMC5, ZNF608, CLCA2, UBE2D2, LAD1, RALGAPA1, CST9L, BTBD16, TRAM1, ANXA2, ETNK1, EBPL, HS3ST5, C4BPB, PUS10, OR5L2, PKP2, WNT5A, KRT6C, LHCGR, GBA3, TMEM63A, LSM8, SCYL1, CTAGE15, RPL23, AGMO, FAM120A, LPCAT3, TFAP2B, GRK1, HOXA3, REG1A, B4GAT1, VANGL1, SFTPA2, QRICH2, SETDB2, EPHX4, TMEM59, CEACAM5, PERM1, STEAP1, PTGER2, MCEE, OR52I1, RPL17-C18orf32, ZG16B, SERTM1, PIGN, ZNF770, OSER1, APP, EVI5, AAR2, RNF183, TCHH, PLD1, KIF11, ATP5PB, PRAMEF2, TRIM32, KRTAP5-11, IQCF1, SPNS2, PRUNE2, CRB1, CLVS1, MLXIP, EHF, TBX4, PSG3, FAM120AOS, PCCA, OR9A4, AADACL3, KTI12, HSPE1, ASZ1, SOX9, CEACAM7, MPC2, NUP88, PF4, AGPS, ZNF462, MICAL2, GHITM, CDH11, RCN1, CLRN2, TAF4, HOXA1, ZNF552, SEMA3E, DKK4, SLC10A5, AKR1B10, CCDC121, PNOC, ACKR2, DIAPH2, PRSS23, AGPAT5, KRCC1, GULP1, TCF7L2, HTR3B, RPL17, KAT14, TMEM74, HTR1A, KLHL3, WIPI1, NOX1, ZNF747, ARHGAP42, ZWILCH, CPSF4L, SLC2A14, MID1, DSC3, C2CD4A, FREM2, OTOR, DNAH12, OGFOD1, ADAMTSL1, GPN1, RBM7, STX19, PPARG, MET, PTCHD1, EPS15L1, CEP89, FAM240A, PGR, TM2D2, DDAH1, TCHHL1, ERC2, PTPRD, PIWIL1, DRC1, XAGE3, TM9SF4, VWC2, VAX1, EFNA5, MYOF, DDI2, BMX, LMAN1L, TNPO2, MACC1, NOL4, HNRNPM, MAT1A, B3GALNT2, OTX2, SLC25A11, MGST1, PDLIM5, HOXA5, DDX52, PTH, EFNB2, RPL7, TCEAL4, CWC22, DDHD2, PRR15, APLF, NPY1R, NRIP1, ZNF823, EYS, EMG1, UTS2R, TMEM238L, LRRC7, LAMA3, PPP1R3A, GREM2, ADGRF3, EFS, SLC7A5, ARL8B, JAK2, S100G, PAX7, SLC71A1, RPAIN, AKIRIN2, TCEANC2, MYH14, MS4A8, PLAC9, SLC44A3, MATR3, LSMEM1, ARHGAP35, PLEK2, LRP1B, SLC15A2, PAPSS2, TMEM265, KCNE4, GJB1, RNF43, MALT1, GRIN3A, KCNJ1, CUTC, HOXA2, TULP2, YIPF6, TLN2, OTP, TNFRSF11A, CDC42SE2, GPRC5A, RPTOR, NCEH1, DYNAP, FABP5, ANKRD12, VDAC3, FAM177A1, SUPT5H, DUSP19, PTGES3L-AARSD1, USP44, DSC2, MRPL37, S100Z, HSPA6, PTGES3L, PRDM13, ARL17A, ELP4, FBLL1, KREMEN1, TM4SF1, BRINP1, PET117, CCDC178, HACL1, SPATA46, PNPLA3, ACTL7A, PROM1, RAB38, CLDN17, C9orf152, HSD3B2, KIF20B, PRICKLE2, PALLD, VWA5B1, APOL4, EIF3B, OLAH, SYDE2, MYO6, AGBL4, MSH4, ACY3, KCNN4, TRIM25, CNST, PRAMEF17, KCNV2, ALDH1A1, NTF3, DRD5, CWH43, KRT6B, INTS8, TLX3, HOXB6, SHTN1, RELN, DUSP16, SNCAIP, CDH20, KRABD1, NUP62, ERRFI1, SAT1, SAMM50, ADGRG1, GRXCR1, TEDDM1, UGT1A6, NEUROG2, PLCB4, VPS54, SMURF2, APCS, PITX2, CBR4, CIROZ, PLCE1, SHISA7, CLRN3, NTRK2, ABI1, BAMBI, MRPS10, GOLGA6A, CCBE1, CCDC25, TMEM92, SIX2, SLC25A16, NUFIP1, POPDC1, E2F8, GP6, MASTL, TJP3, PDCD11, PCSK9, BAAT, PAX3, RAB40AL, SAMD13, NEBL, C6orf141, USP16, ESCO2, USP10, NKX2-2, SLC19A3, COXFA4L3, EYA2, TERF2IP, ALDOB, LDLR, GOLPH3L, KCND2, WDR93, C11orf91, C17orf75, LURAP1L, GRIK2, HYLS1, ATAD3C, DNAJC15, RAD51B, VGLL1, IL36R, ZNF622, TOB2, FOXA1, SLC3A1, PPP3R2, ASPA, ZNF444, CRCT1, OR5AR1, ADAMTS1, GRHL1, AXIN2, B3GNT6, MPZL2, POPDC3, MSH2, ASPH, BRINP2, SLC1A1, CXADR, ZMYND8, GAREM1, TPM1, NRXN1, AADACL4, OR5D14, CHAF1B, CDYL, TBX3, AARSD1, POLG2, ME1, EPPIN-WFDC6, NSF, SLITRK5, FADD, DMRTA2, MSGN1, TENM3, RCC1, ACTN4, ANO1, HOXA10, LIPH, KIF16B, SFPQ, CAPN8, RAET1L, PSTPIP2, OR6S1, BHMT, SDC2, DUSP18, UPK1B, SLC38A4, ZP2, PYGB, ZNF541, CYTIP, BCL2L15, IL33R, MAP2K6, TFAP2C, RPL18A, NXPE1, ABL1, UQCC1, RPF1, EPHA1, CAPZA2, PLAGL2, HOXB7, CCDC160, NLGN1, MTMR2, SNX9, KIAA1671, FSTL5, IMMP1L, MRPS35, CEACAM8, MFSD11, ANKMY2, TEKT5, ATP1B1, SLC16A9, NAALADL2, SNX8, YME1L1, URAD, TMCO2, TIGAR, ENAM, CARD14, MAPRE3, ZNF587B, GXYLT1, CNEP1R1, DR1, SLC39A2, CACNB4, CCL16, TBR1, TMEM31, PPTC7, MPZL1, BARX2, DOP1A, ABCB7, NPTX1, SCGB3A2, SPACA1, FAAP24, CXCL17, IGFL2, BTNL3, PSMD2, HOXA9, VPS35, HK1, SH3BP4, PIGR, AFG3L2, ARL14, RPS16, CCL15, POFUT1, MCU, ANGPT1, KIAA0040, CLCA4, CD59, NPEPPS, ZDHHC9, HOXB3, CLDN16, RASSF8, ELAVL1, VSNL1, GMNN, BOD1L2, SLC9A2, COL28A1, ALX4, TRPM3, ZC3H15, KRT75, RPS15A, ZFYVE26, MOBP, ZNF681, HNF4A, OR5AK2, ZNF587, GSTK1, ZNF562, PRDX1, STXBP4, TNNT2, CCDC70, NPTN, GSTA4, MT1B, PSG5, EPPIN, NOP2, SLC4A10, FAM3D, ELF3, UBB, PIWIL4, CCL28, LIPG, CYP4X1, POU4F1, EEA1, TRA2B, LRRC2, IGFBP2, ITGB5, ADORA2B, C5orf46, CEMIP, RPL3, TBX15, SLC37A2, GCNT4, KCNJ2, MGME1, C7orf25, ELMO2, MGAM, BORCS8-MEF2B, BKGD, SRI, ELAVL2, GLUL, PREP, TBC1D3B, PHB2, PRRX1, ARFGEF2, CYP2C19, SERPINA10, LHFPL6, BMP2, RIOK3, C3orf49, VPS37B, ZNF750, ROMO1, SIPA1L2, INSM1, TOX3, SLC35A1, NPY2R, ZNF726, CSRP3, SYNJ2BP, CLTA, TTR, FAM3B, RNF167, MRPL32, TTC6, KCTD1, NXPE4, TFAP2E, TRIM59, ASXL3, ATP8B1, EMC8, PEX11A, ZBTB38, PABPC1L2A, ZC3H12C, MLEC, FBXW10B, STK31, LYSMD3, DCAF6, SRSF2, UGT2A3, WDR77, PLPPR1, ARSF, NRK, DNAJC11, PSMA2, MANSC1, BDNF, GLI3, RUNDC1, GOLM1, GNE, CMAS, DGAT2L6, DSG2, ROS1, GGT6, CENPU, GSPT2, VSIG1, FGL1, SERPINA3, AHCY, VTCN1, GBX2, AQP4, UGCG, CDH1, MUC12, SOD3, MPPE1, NDP, PARD6B, TRIM71, HOXB4, ORC5, EED, ACOT1, ANXA3, MEOX2, SLC22A13, F2RL1, CD55, LMO3, HSPE1-MOB4, SMOC2, POF1B, CEACAM3, HOXB1, FABP9, A1CF, KPNA7, APOOL, DPY19L3, CDH3, MAGOHB, CFHR3, SATB2, CEP70, C1orf226, UGT2B17, HTR1E, PEX13, HMGCS2, PBOV1, WLS, LRRTM1, CLTC, CHMP1B, HNF1B, SYT10, BMAL2, LPA, LONRF2, CA14, HOXB2, HAL, TRIM51, SH3TC2, ADH1C, OR5L1, KCNE1, VN1R1, CDH13, SPG21, CCNG1, ESRRG, ANKRD22, SUCLA2, FUT6, CLDN1, CIMIP4, DDC, LYPD1, PLIN1, TMEM139, PRAMEF11, HAS3, CYCS, TANC2, PTCHD4, WSCD2, TPM4, PKIG, ONECUT2, TMEM132C, OR9G1, SPAG5, MKRN3, NFE2L2, PPP1R14C, NDUFV2, EPHA6, PRDM7, PCDHB13, PI3, TACC2, ADGRV1, EPCIP, TACSTD2, ME3, TAAR2, NBPF1, XDH, LRRTM3, SPOCK2, GPRC5D, CEBPG, CYP24A1, PRRG4, ABCG1, CD9, ORC6, CDC23, EMX2, SPAG9, SMYD1, EXT1, IRGC, RELCH, TTPA, KLF5, DMRTA1, FRMD1, NTN5, GOLGA6L9, DCAF8L1, C11orf71, MRO, HOXB5, ABCC9, BRINP3, LRIG3, BTD, NDE1, HEPH, PAWR, HTR3E, COX11, ACTMAP, B4GALNT2, SEMA4B, FOXD4, SLC7A2, SH3RF2, ADAM9, SLC22A9, BMP15, LRRFIP2, FABP3, MME, CCDC198, COX4I1, HOXA4, CDX2, PARD3B, NUTM2B, PRAMEF12, RAG2, BORCS8, SLC5A8, IL20RB, MSX2, ARL17B, BAIAP2L1, IL1R2, ASTN2, GSTA5, OLFM4, TXNDC2, ABCA13, HTR4, CYP27C1, HAP1, TBC1D21, SEMG1, NAT8, FGD4, RRP1, OMG, FOXB2, NEK9, DIP2A, TMEM98, SPATA22, ANKFN1, RFFL, HOXB9, MIPOL1, GATA6, CDC42BPA, IL20RA, SLITRK3, NUDT21, FMR1NB, RPS12, EEPD1, TMCO5A, SNRPA, BANP, OR51T1, FZD6, DACH1, GXYLT2, SGPP1, NPY5R, CELA3B, OR5D18, SLC6A4, IL18R1, CD24, NFS1, BLTP2, HOXB8, C4BPA, C19orf33, FUT3, KHDC4, WDR26, SLC22A2, SCGB2A1, RAD54L2, TOP1, NR2F2, PLPP5, NPVF, SYNJ2BP-COX16, TAB3, MAGED1, PKN2, SERPINA6, TEC, UGT2B7, C1orf141, CCDC13, MYO3A, OR4F15, BPIFA2, OAF, TM2D3, ADCY10, TRMT11, OR5D13, ST6GALNAC1, DCBLD1, SNX5, CYP2C18, ARHGAP8, KRTAP3-2, SLITRK6, PRR15L, FRK, LGR4, ADAMTS19, LGALS3, ZNF724, PRPS1L1, RIN2, EDAR, NFIA, CSTB, PITPNM3, TNFSF18, NSMAF, HAVCR1, GPR39, OR5D16, ZNF611, CNBP, PHOX2B, ARSH, SDR9C7, CHD2, SPMIP10, CTSH, IFI35, RALGAPA2, GADD45A, NUTM2A, NEK3, GAL, INTS10, LDHC, OR52R1, NUCB1, CNN3, C1QBP, TRPM8, EDN1, CA12, CT83, CA2, CYP4B1, HEXB, IFT43, OXGR1, SMC6, CCNL1, OCM, FBP2, VPS13C, TIMM23, XAGE2, NHSL3, RLBP1, THBS1, LGALS9C, ETS2, MTIF2, SCG5, LIPF, B3GALT5, RASEF, PHKG2, TCIM, IRX2, RXFP4, KCNMB2, GOT2, CYP4A11, KLF8, PITPNM2, CCDC68, BZW2, HOXA6
Column: 41588_2026_2755_MOESM6_ESM.xlsx-top1k_proteinCoding_gene-Topic4_Gene

Genes (999): TSPAN5, GGT1, CDC42EP4, STXBP6, CNOT12, EGR1, PKP3, BAIAP2L2, ARHGEF28, GALE, RIN2, PDLIM5, S100A2, SEMA4A, GDA, BDKRB2, TMEM238L, CDC42BPG, C3orf70, EZR, ERLN, RHOB, NBL1, TFF2, CA8, MBOAT2, B4GALT4, MSMB, GCNT3, CD63, CIDEC, ARHGAP12, STARD13, SCIN, REEP4, NEURL1, HID1, FSIP2, NPW, TMEM54, MUC6, TIMM10B, CYP4F12, KCNK2, CLCA1, PKP1, CFAP73, GSKIP, AFDN, DAGLB, FRMD3, DSP, JUP, VPS72, EIF4E, TNFRSF11B, NIPAL3, VWA5B1, UNC13B, KRTAP9-3, SELENOK, BCL2L2, AGAP1, TCIM, SCNN1A, B3GNT3, TMEM176B, ARHGEF4, MX2, AGFG1, UAP1, SLC1A1, CELA3B, IBTK, TSC2, ABLIM1, FAM177B, P2RY1, CNGA3, KLF4, COG1, CCNL1, TEDDM1, NAA20, HNF4A, NTHL1, R3HDM4, RBBP8, ARR3, TMEM236, ANO7, NLRC5, OCLN, SPINK4, SLC25A23, RIPK3, CEMIP, TPPP3, S100A6, HPCAL1, LGALS3, PRSS8, LGALSL, SSR1, DHX32, MYOM3, VNN1, LYZL4, TMEM191C, KDELR2, GLUL, ANXA2, GALNT3, CYP2A7, ASPRV1, FAM3D, GPAT3, CEACAM6, HYAL4, TMEM141, ARF4, UACA, TPM1, MS4A7, MUC3A, RND1, CEBPG, VILL, KRTAP19-4, TSPAN13, FGFR2, KRTAP15-1, ITPR3, SELENOW, EXPH5, MRAP2, TRIM3, SLC9D1, DIO3, NIPAL2, AWAT1, SPACA3, CLDN12, CTTNBP2NL, EPS8L3, RNF111, COMTD1, ABCB11, GPR153, FLRT3, RDH13, KRTAP9-4, PHLDA2, KRTAP5-1, SKA1, GALNT5, MXI1, IGSF10, MAJIN, KRTAP19-2, DNPEP, ANKRD18A, MS4A13, TP53INP2, ANKFN1, GRHL2, BFAR, ASPG, KRT9, AMN1, CREB3L1, RHCG, VGLL4, CATSPERB, PAQR8, PTPRN2, IRF2BP1, FAM135A, RRBP1, CDA, GUCY2C, SACK1F, ICA1, USP3, VSIG1, FFAR4, RASD1, TRIM25, ZFP36, FHL2, TENT5A, SPATS2L, NT5E, C3orf62, MRPS23, SERINC4, LRRC66, PARD6B, SACK1G, MYO5C, ARRDC2, KLF5, ADGRF4, GPRC5C, HYI, DCDC2B, DCUN1D2, TMEM220, KREMEN2, ELMO3, SLC22A7, CEP170B, BMP4, HSD17B2, AREG, PTPRF, SULT2B1, CRIM1, TMBIM1, FAM110C, CIMAP2, AMHR2, S100A14, SRRM1, RNASE4, KCTD14, MICAL1, RNASE1, SULT1C4, TTC39A, MUS81, AGAP9, MGAM2, PHGDH, ETS2, NUMA1, SLC2A10, OSBPL6, CELSR3, MIA3, KRT10, ERRFI1, RASAL1, MYZAP, SHLD1, AKR1B15, SLC48A1, KPNA7, PARM1, TAS2R41, DAOA, SLCO4A1, PPP1R3A, AKR7A3, PDGFA, SLC26A7, ZG16B, TSPO2, LEMD3, BRINP3, TRIM56, SPRR2G, VDAC2, PARN, MED16, ENTREP1, FKBP10, SLC9A1, RASSF6, DYNLRB2, PER2, TCEA3, PIGT, ABO, NR1I2, FAM81A, CDC42EP5, REG4, HDAC1, HTR3B, ATP2C2, E2F4, GALNT4, ME3, EPB41L3, PALLD, LEKR1, FAT1, SHANK2, KRTAP13-4, GAS2L3, EPN3, UNC93A, SP5, TMIGD1, LELP1, SLC5A11, TCN1, DNM2, EXOC3L1, ITGB5, TTC24, SLC7A11, LIMCH1, UBE2R2, KRABD1, FAM3A, SACK1B, CD177, OR10Q1, NNAT, CCDC183, SLC39A14, OTOG, RETNLB, MACROD2, BHLHE41, MAPRE2, UBB, EPB41L4B, PAQR4, CXCL16, KRTAP25-1, NR0B2, MFSD12, GCOM1, KLRK1, OSBPL7, CASZ1, MEP1A, GPT, TES, RIC8B, KRTAP4-1, FYRD1, GALNT12, WNT9A, TST, DCBLD1, ST6GALNAC1, CARD10, C1QTNF1, TRIB3, SNX30, SERPINA1, CDX2, C9orf152, TPSB2, FUT7, CLDN7, FAM47E-STBD1, ADGRG7, GATA5, MAP7, ARX, RAD18, KRT15, FRZB, NUTM2B, ERN2, BDKRB1, MYO1E, TMEM150B, DAPK1, PCK1, IL17RE, CHP2, KRT18, MTMR11, PANX3, PGAP3, COA3, KLB, PBOV1, TCP11L2, DHRS9, SECTM1, CLDN4, PLK2, GARIN4, SLC44A3, RDH5, PATL2, FXYD3, TRIM40, B2M, RNF128, CLDN8, EGFR, AGR2, GIPR, TRNP1, SYTL4, LGALS9B, SDR16C5, KCNH6, WEE1, MRPL46, ZG16, TUBB2A, LYST, GALNT8, CCL15, SMIM31, NXPE1, PSMD9, SDCBP2, P2RY4, ANO5, EREG, GDPD4, RABL6, DLL4, EFL1, FFAR2, GPD1L, HYPK, KRT20, NAGPA, ARRDC4, APOBEC1, BCAS1, SYP, PHKG2, STK3, CYP2A6, SLC13A2, LONRF3, ITPKA, MPG, PRR9, ZZEF1, TTC6, TRPA1, GBA2, GNA14, SLC30A4, FUT4, DUSP1, NXPE2, AKR7L, EVI5, EDN3, F3, ASS1, PLA2G4F, CAMK2N1, CHI3L2, ANXA11, SEL1L3, CDHR2, SLCO2A1, ANG, SGO2, RNF223, IRGC, TRIM36, GULP1, ZNF57, KIF16B, LRTOMT, CASD1, LYPLA2, LRRC26, SPATA45, C6, ZMYND15, PLEKHA7, CHAD, HS3ST1, RHOD, SLC7A13, HEPH, PLAUR, CRACR2A, TFF3, ENTPD8, IGSF23, PLCB4, TOM1L1, C12orf75, ATP2A3, ZFAND2A, GRAMD4, DCST1, BLCAP, ALPG, UBE2L3, INPP4B, RAMP1, IDH3A, KIAA0319, LGALS9C, B3GNT5, SNAP23, BCAR1, AGPS, MICALL2, LENG9, TLCD2, C1orf105, CYP3A5, HMGCS2, ATP9A, TPM4, BACE2, HNF4G, BCL10, CRYBG2, MLPH, MPST, HPGD, LDLR, EFNA1, YAE1, SLC60A1, SAMD9, SPNS2, SPDEF, WHRN, BANF2, CYB5D2, PRELID3A, CTSE, TMEM259, CLRN3, ZNF24, MYADM, ITLN1, MUC13, NOCT, ARHGEF16, C2CD4B, SYNE3, ACER2, TSNARE1, OR8K3, KAZALD1, HCRT, ENKUR, YWHAZ, SSTR1, SBK3, NPDC1, OR1S2, NQO2, EPHA2, RPAP1, SH3BGRL3, TRIM15, TBX10, VAMP5, B4GALT6, ELL3, MAPK3, TEKT3, SLC17A4, ARFIP2, MYO18A, CAPN13, PGCKA1, DUSP8, KCTD3, ANKRD40CL, ABCC6, DISP2, OR8H1, SYTL2, BAIAP2L1, FAM114A1, CBR3, CCDC9B, BCO1, TNFAIP8, CHST5, C9orf57, EPCAM, STYK1, WEE2, ITGB4, CDC42BPA, GK2, FOS, DDX60, SMIM5, NDEL1, LIPH, SRC, AMN, COL21A1, HGD, KRTAP9-2, PRKCD, PIGU, AMPD3, RIMBP3B, DMAC1, RAB27B, OMP, AGR3, TRPV1, RIOK3, HTR2B, RGS2, SHH, FCGBP, ATP8B1, MUC2, CELA3A, NCKAP5, LGALS7B, TMPRSS7, NECTIN4, VDR, NEU4, HERPUD1, GFI1, CCRL2, RPL38, SAXO2, UTP25, UGT2B10, IL17RC, C1orf116, EFCAB14, EPS8L1, PDCD6IP, CLDN3, OCIAD2, P2RX4, MIPOL1, EXOC3L4, TRIM31, AHCY, EMC6, PPM1A, TLL2, ESRP1, ACY3, MYO5B, FANK1, LACTB2, EEIG1, EHD1, ARL14, MFSD6L, VWA3B, PRUNE2, RGP1, RAPGEF5, IQGAP3, KLHL41, LAMC2, POF1B, KRTAP19-5, MUC4, KRTAP24-1, PTPRE, SERPIND1, LGALS4, WNK4, CCDC187, TDRD5, S100P, GSDME, NCAN, ATG2B, RIPK4, DOCK6, MYRIP, AKAP6, RAP2B, FBXO32, REP15, NFE2L2, ZNF326, C6orf132, TAF1A, BEST2, GSDMB, KRTAP9-8, KCNK1, CLCA2, GPRIN2, DOCK8, CCDC3, TM4SF5, SYT13, NR2E3, SLC44A4, KRT8, SAMD7, MGAT5, RAVER2, TRIM10, LSM4, CEACAM7, PIGS, PIK3R3, PFKP, KRTAP9-9, COBL, SULT1C3, UGCG, SYT7, ABHD17C, CRYM, CREB3L3, LASP1, NTN4, KRTAP19-1, LAMA3, RBM39, TMEM270, C1orf74, SCEL, PIWIL4, GRM7, DCLK3, TGM3, MUC17, UBXN10, NUDT8, CGNL1, POU2F2, C20orf202, CIB2, MROH7, SMIM18, CRB3, TICAM1, RGSL1, CEACAM5, INAVA, ZNF598, MGLL, MRPS35, TEP1, WDR81, SPINK1, WNT4, C3orf52, SLC22A4, LRRC31, AP1M1, GTPBP1, HEPACAM2, MS4A14, KRTAP13-3, ARHGEF26, SNRPD3, LRRC69, SPINK13, PARD3B, KCTD1, RHBDF1, TMPRSS4, CAPN15, TRPV3, JAGN1, ST14, HDHD3, RBP4, CCDC190, KCTD18, CENPT, TRANK1, AQP3, CDKN2B, KLK15, CCL26, NAPEPLD, S100A16, PHYHIPL, DCST2, ACTN4, NPIPA1, ID1, FER1L6, CRYBA2, OR1S1, ELF3, UGT2B11, MDK, ZNF106, CCDC125, PFKFB2, SEMA6A, LDHAL6A, PMFBP1, CHRNA7, SLC27A5, USH1C, ALG1, TMEM74B, RFFL, TNFRSF1A, FOXA1, SH3D19, ADM, RELB, FOXA3, VIPR1, RIMS3, LGSN, CABP5, MUC5AC, IL22RA1, SPIC, BTNL3, TMEM61, ABCC11, GATA6, ZDHHC1, SIDT2, CASR, ACOT1, KMT5C, DLGAP1, TMEM176A, CANT1, ISG20, MYO7B, STX19, TJP2, RAB11FIP1, ID3, ID2, DYNLRB1, TMEM45B, CAPN9, MACC1, TM4SF4, FAM168B, SPDYE2, LTBR, TPSG1, RNF185, C16orf54, TMEM210, ADCY4, FBXW10B, ADRB1, BTNL8, SPATA20, SHROOM1, LYZL6, RPEL1, MYRFL, XBP1, OPHN1, ERBB3, TSPAN15, FAM120B, SELENOP, FBL, F2RL1, GUCA1B, OPTN, SPACA4, RASD2, ANXA13, COQ10B, SPINT1, ZNF91, MALRD1, SYMPK, CTRC, MYOM1, PLEKHG6, CLSTN1, IL9, SIAE, PAGE2, RTCB, ETV7, TMEM184A, POLR2J, CHRM4, TRPC3, KLF2, CDH1, JOSD1, SLC16A9, LAMB3, SMPDL3A, MAL2, B3GNT6, P3H4, GOPC, MYBL2, GOLGA3, CGN, PAWR, IL26, DENND2D, GP9, TUSC1, TPSAB1, FAM184A, RASEF, DPM2, N4BP1, CAB39, IRF6, PCDH1, CNTD1, MLIP, PDGFB, AZGP1, PRSS3, TNFRSF21, SGMS2, SERPINB6, PRLHR, DBNDD2, SLC39A12, CKAP4, SDC4, SUN3, STPG1, KCNMA1, SMIM20, TAX1BP3, FOXA2, SI, COG2, TMEM265, MARVELD3, KRT19, CAPN8, PLAC8, UCN3, METTL27, RABEP1, SLC36A4, PTPRH, SLC52A3, ATOH1, TXNDC5, DHDDS, MICAL2, AHNAK, DNAJC10, KLK1, GUCA2A, CYP27A1, FOXP2, SHC2, LSR, STRADA, CDC50B, GPIHBP1, F2, OR9Q2, GDPD3, PRKG1, PRR15L, DCAF8L1, KRTAP19-3, KRT12, CEACAM18, MISP, FOXJ3, ARHGEF38, PHGR1, HES3, FIGNL1, IFI27, JUN, CDS1, XKR9, DOP1B, PLEK2, MALL, KCNJ3, MYH14, ID4, SCAMP2, TFF1, IHH, ACHE, HMG20B, SLC12A8, OSR2, CEACAM16, IL17REL, GUCA2B, SYTL5, TTC22, SOCS6, SMIM35, LAD1, TMIGD3, BTBD18, OASL, CD55, SLC9A8, DOCK5
Column: 41588_2026_2755_MOESM6_ESM.xlsx-top1k_proteinCoding_gene-Topic5_Gene

Genes (999): FGA, EXT1, BOD1L2, HOXB7, SH3BGRL2, KLF3, KRTCAP2, KDM5A, SLC38A4, PLK1, F2RL1, HRK, MTMR11, EPN3, MUC5B, RNF145, CDH11, SYT13, SPDEF, MPZL2, SYT16, GRAMD1A, CTCFL, PLCH1, KCNQ4, SEMA5A, STXBP6, NXNL2, TIAM1, ACE, EPCAM, PNLIPRP2, TFCP2L1, CHKA, PLA2G2A, MOGAT1, TRIM15, PROM1, FREM2, ECT2, PTP4A1, NPVF, CD177, EYA2, FUT3, IL40, HOXA7, MRPS18A, RIN2, CACNA2D3, SLC19A3, SLC9A2, CXCL3, ITGB4, NXPE4, MOGAT2, LTBP1, IQGAP3, C9orf152, PTGDR, HHLA2, GYG2, HRC, KCNS3, ADD3, PRSS3, FABP3, BSPRY, TOX3, C14orf180, BATF2, FAM3D, SCN9A, PLPP3, EPB41L1, GDF15, DMBX1, ZNF503, PCSK9, LIPG, SOX1, MS4A8, SLC44A4, RASAL1, RARRES1, LOC728743, CDC42BPA, EVPLL, AGPAT5, KIFAP3, TDRD5, FAM135A, DNAH9, HES1, PLSCR2, KCNN2, CCL20, MISP, PLEKHG3, ITPR3, SOWAHB, ADCY10, MATR3, GALNT18, PYGL, MPST, NHERF4, TACC2, NTAN1, RNASE4, HOXD3, VPS53, PLSCR4, ACTA2, TMPRSS2, RARRES2, SEC23A, ZNF444, TMEM141, USP43, TMEM139, RAET1G, TBX20, C1orf116, PMM2, MYO7B, ADAMTSL1, AXIN2, MS4A12, UTRN, LPAR1, NR5A2, PIGR, CLUL1, GNE, CASD1, TMEM171, NXPE1, SCGB1D1, MFSD6L, SHH, CA3, PTH, TGFA, CACNA1D, LTBR, SULF2, CYTIP, GSTK1, SH3GL2, AOC1, B4GALNT2, PNMA2, VANGL1, CA14, NOTCH1, ELF3, BTBD3, SPACA1, HOXA6, ADAMTS19, HIP1R, FBXO16, ARHGAP44, HADH, ATP1B1, CLDN7, TTPA, ALDH1A1, PPP1R1B, STAP2, POPDC1, LIF, ETHE1, ARTN, PBOV1, S100A16, NGEF, CMTM4, CHD9, BMP3, CRACR2B, CNTD1, ADRA1B, MYC, MGST1, NLRP9, DACH1, HAS2, MTHFD2L, PABPC1L, EFNA5, EBNA1BP2, PYROXD2, CDX2, SYDE2, CRIP3, CASP2, ASPA, KCNN4, AMBP, SPINT1, HOXA10, STUM, INTS12, MUC12, SDC1, HR, EFNA1, COL10A1, SYNGR2, ADCY7, C2orf72, SLC39A5, SLC60A1, CCL28, KIF26A, LAMB1, TMEM63A, GOLGA6L9, ALDH7A1, CTSH, GALNT3, ADRA1D, ANG, DGUOK, PTK6, ASPG, NPNT, MACROD2, TSPAN15, LRR1, RNASE8, AADAT, TNNI3, SLC25A48, ANXA7, PTRH1, SMOC2, UGT1A9, BAIAP2L2, MRPL14, PPP1R3G, SDK2, PNKD, LGR4, CASZ1, TSPAN8, TLN2, KLRG2, VPS37B, PNLIPRP1, SERTAD4, LRIG1, HOXB3, GRB7, CELA3B, IGFBP2, OXGR1, MICAL2, LMCD1, TLE1, PLS1, SERPINA10, PGR, PCSK6, MYB, TEAD4, HOXB8, RTKN, RNF186, SERPINA3, FRMD5, VSTM5, CXCL1, NPY1R, PPARG, HAS3, TINAG, KRT6B, ADTRP, TRIM10, PGCKA1, RARG, YAP1, ARHGAP25, ABO, TSPAN1, CYP4B1, XKR5, BCL2L15, RALGAPA1, ARHGAP27, NUP62, AKR1C3, PARVA, ADGB, FGFR2, CD24, ESAM, NYNRIN, NRARP, SPATA22, TMEM238L, ZC3HAV1L, OVGP1, DSC2, DPYSL2, NUPR1, HES2, RMDN2, EMP2, TRPM4, PRR23C, ATP13A3, CPA6, LRRC19, LGR5, NBL1, TMC5, TNFSF15, CCDC77, WNK2, KCNIP3, PHKG2, DMRTA1, RPEL1, PRSS8, PGAP3, KIT, QSER1, RPUSD4, ITGA6, PRKAB1, DNAH6, WNT5A, GRM8, ARHGEF38, CTBP2, GUCY2C, ME3, SHROOM2, ZBTB38, SMAD9, KLK4, ZAR1, MTA3, TNMD, ABHD16A, C2CD4D, ELAVL2, PAX9, ESRP1, ZFHX3, GINS1, FUT2, TEAD1, CREB3L1, CA12, TBC1D4, EVA1C, NCAN, CREB3L3, FOXQ1, KCNJ12, EPCIP, TFF3, GLUL, PDLIM1, AK4, SLC5A1, HOXA4, ACVR2B, NPSR1, FOXA1, ADORA2B, FBXL14, LURAP1L, TGFB1I1, PCK1, OR5M11, CERK, ACVR1C, SH3TC1, TASP1, ACTN4, HOXD1, EXPH5, SMC2, EPHB4, BMP2, IL17RB, ADGRA3, TRIM58, UGT1A6, GUCA2A, IRX3, SHANK2, TMEM45B, GPR15LG, GPX2, PLCE1, GATA6, SOWAHC, ANKRD22, ZNF423, FAM217A, BARHL2, TMEM72, HOXA5, CLRN3, HNF1B, SLC16A10, EGLN3, GOLIM4, FITM2, HNF1A, HS3ST6, FAXC, PLS3, EPB41L3, CLDN3, CFAP73, MUC4, TMEM219, TEX12, CATSPERB, SPMIP5, CXCL5, PRR15, GMNN, SPATA46, LY6G6D, C7, TLCD1, TINAGL1, HTR4, INPP5K, ANKS4B, ST6GALNAC1, DOK1, TMEM265, PHLPP2, ARHGEF17, ERVW-1, LYPD6B, HAVCR1, STMND1, EDIL3, CSRP3, KANK4, LRIG3, TOM1L1, ZNRF2, HOXA11, NHS, CHDH, TOP6BL, METTL17, GCNT3, COX19, SCGB3A2, HOXD9, SLC3A1, AMOTL2, SLC28A2, FEZF1, VSIG2, MUC1, CDC42EP4, ENPP5, PLD1, IMPG2, MAB21L3, VWC2, LGALS8, ARHGEF10L, FOXA2, FHDC1, ZNF774, DEUP1, PARD3B, SLC35A3, MT1HL1, RHOV, RGSL1, GANC, APCS, FUT4, HOXA3, FCAMR, GPRC5A, PVR, PLPP5, REPIN1, DTX2, STEAP3, ADH4, GPC3, OR2S2, SLC5A2, CLCA2, ESPN, GHRHR, KCTD1, GRHL2, MTNR1A, PLEK2, MAP7D2, SEL1L2, SLC17A8, NEK3, RORC, HOXD8, CACNB2, ABCC4, GPR161, CEBPA, QSOX1, CYSTM1, STARD3, EPB41L4B, FARP1, ADH1C, PFKFB2, HNF4G, MID1, PROM2, PRR5L, SOX30, FAS, RHPN2, SMAGP, ERC2, SELENBP1, GPC4, PDZK1IP1, ANXA13, PPARGC1B, LITAF, RAB32, LARP1, HNMT, LCN2, SERP2, HUNK, MYRIP, TNFRSF11A, EDAR, TNS4, SGMS2, MAP1LC3A, DUSP18, KIF12, CCDC183, EDN3, SOX9, VSNL1, SMIM32, B4GALNT3, HOXA9, OSBPL10, ZNF575, LAMB3, EDN1, MTUS1, NOX1, STK31, PLEKHS1, ZIC5, ZBTB10, DNAAF3, CYP2C18, GPR143, TP53I11, L1TD1, TPRG1, TEKT3, AMOTL1, EGFR, CDH3, NEU4, SEC16B, RAP1GAP2, DCDC2, POU2AF3, TMED6, OLFM4, C1orf87, MYCN, COA3, UBE2D2, TTLL6, TAS2R1, JPH1, TJP2, WIPF3, OPHN1, PLXNB1, SH3BP4, SOD3, CXCL2, HAPLN1, RASGRF2, LRRC2, PRB4, HOXA2, UBAC2, CA8, FRK, FRMD1, ORC1, GOLM1, OR10H5, TANC1, FDFT1, PER2, TMEM87A, CD59, UGT1A10, TCEA3, KIF6, TMEM229A, LRRC31, FMNL2, SLC30A10, XDH, TST, ZDHHC7, CAVIN1, SLC12A9, CA2, POLR3D, KITLG, NOL4, SEMA4B, TRIM29, MYH14, ZNHIT6, SNX7, PI3, KCNV1, MANSC1, RAI2, CHRM3, FERMT1, CBLC, MAP3K21, FOXE3, FAM240A, WFDC2, DCLK2, CDHR1, FOXP2, NID2, BTBD2, PID1, SLC10A4, PARD3, PGBD5, TJP3, PRKAA2, NAALADL2, ANXA11, PRKCD, CAPN8, WDR31, HSBP1L1, NOXO1, IL17RE, PYGB, SLC26A2, CXADR, NOS2, TM9SF3, TMPRSS4, TYMS, KL, S100A10, ASAP2, CNKSR3, TTLL5, RIMS4, FOXD2, CDH1, BAIAP2L1, CCDC175, PPP2R3A, CA1, AGR3, SLC45A3, C6orf141, ADAMTS15, GXYLT2, CDK3, NFIA, TMEM236, CDC42EP5, DMRT2, PIWIL1, DNAH12, SLC39A2, FUT6, C9, SERPINA6, IFT38, AAMP, LPAR3, KCTD17, OTOG, RXFP4, SLC22A3, DSTN, S100A14, PDE6A, TRIM2, CES3, TMEM63B, MOBP, LIPF, HIF3A, SLC48A1, PTGFRN, B3GNT3, NHSL3, MRO, VILL, NQO2, AVPI1, KRT18, PDCD2L, HNF4A, LAD1, SIRAL1, C1S, EPHB2, LRRC10B, LPP, STX19, GFER, LGALS4, ZNF747, CLEC2A, CDCA7L, GNG12, ANKFN1, HMGCS2, USH1C, CD9, BFSP1, COX6B2, SLC7A2, TTC6, LYPD6, SLC2A10, ABHD17C, SUMO4, TMEM125, SH3RF2, PPP1R14C, S100P, LDLRAD4, IP6K2, SACK1E, EPHB3, EPPK1, RYR2, SVOPL, ZP2, NPY5R, HOXB9, EHF, CDX1, MPV17L, HMGA2, GRB14, IL18, IGSF9, CEACAM16, NRP1, PRKAR2B, CLDN4, HOXB4, UGT8, MYO1B, LGR6, RASSF10, GJB1, ERN2, MFSD1, MCTP2, PIWIL4, GGT1, ACAA2, SDR16C5, AGR2, SPATA20, ATP8B1, PCDH8, ADAP1, KRABD1, CWH43, MCF2L, PITPNM3, LHFPL7, SH2D4A, MNX1, FAR2, C15orf62, ISX, IL20RA, CANT1, FAM174B, PAQR7, MYO5C, SLPI, ZNF775, ZNF541, CEACAM5, SEMA3C, ETS2, PLLP, NEBL, ARSD, KCND3, E2F8, GP9, ALDH1B1, SAMD5, MCU, ARL14, P2RY1, ENTREP2, TSKU, HACD1, UPF1, CAP2, STMN2, VIL1, KSR2, POU5F1, LGALS3, NPIPB5, UGT2A3, SOCS6, CPSF4L, PRSS33, ALDH3A1, HOXD4, PIK3R3, MSH5, UGT1A8, RAPGEFL1, SHLD2, UGT1A7, EBPL, ARHGAP8, GAL3ST2, ANKRD18A, PRRG4, TPPP3, OVOL2, SGPP2, EIF4EBP1, LIPH, TPM1, ANKS1B, PAK1, SEMA4G, GDAP1, DACT2, HOXA13, STEAP2, RASEF, KPNA7, TFAP2C, THSD4, ZNF695, KCNE3, FGF18, CTSV, ZNF395, WNK4, KCNQ1, SLC44A3, IRX2, SGK3, CTTNBP2NL, MRAP2, CDCA7, SH3TC2, ATP2C2, CRB2, DSP, ZFP42, NEK8, CRB3, C6orf132, CYP4F12, ZPLD1, FGFBP1, FABP5, MEIOB, HSD17B2, TNRC18, C5orf52, UBXN10, TSPAN12, SLCO1B1, ZNF750, LRRC25, RAB25, TMEM252, CEACAM7, NEURL1B, SRI, COXFA4L3, PLIN1, SUSD1, KCNG3, ITM2C, NKX6-1, ADH6, SATB2, PPP1R14D, ANO4, GAS6, KREMEN1, SPATA31E1, DSG2, HOXB13, AKR1B10, CLIC1, MARVELD1, PAX8, MT1B, KCNK1, PKP2, TBX18, CCND2, PLEKHG6, KRT8, PAQR5, SH3D19, AFMID, WWC1, ERBB3, GNAI1, GJB3, PRR15L, CMBL, DSC3, IL1R2, FLNB, MARK1, ZIC2, BCAS1, CBR3, CAPN9, PITX2, SCNN1A, KLF12, RPS29, HOXB5, FGFR4, DCAF8L1, FAM110C, GPRC5C, POF1B, XKRX, MPIG6B, NWD1, DMXL2, PDE3A, MTM1, CCDC33, TK1, NXPE2, AIFM3, DDC, EVPL, PRUNE2, TRAF4, ITGA3, CPXM1, GPA33, TBPL2, PLA2R1, PHAX, CAPZA2, CKB, GTF2IRD1, CD81, GPR39, ZBED3, CELSR1, HOXB6, ANKDD1B, RHBDL2
Column: 41588_2026_2755_MOESM6_ESM.xlsx-top1k_proteinCoding_gene-Topic6_Gene

Paper: PMC13649587 (part 2 of 16)
